Paper: PMC6010494
Gene lists read by software from the paper's tables and supplementary files (Rummagene). Names were converted to human gene symbols, whatever the organism studied; row order is not kept.

Column: 10646_2018_1927_MOESM1_ESM.xlsx-TableS3-Unnamed_0
Caption: Supplementary Information(XLSX 22 kb)
Genes (11): AHCY BHMT DNMT1 DNMT3A DNMT3B GAPDH GNMT MTR MTRR TET1 TET2
